Paper: PMC8182924
Gene lists read by software from the paper's tables and supplementary files (Rummagene). Names were converted to human gene symbols, whatever the organism studied; row order is not kept.

Column: 12920_2021_Article_994.nxml--Enriched_genes
Caption: To better understand the biological functions of the two candidate lncRNAs (lnc-HIST1H2AG-6 and lnc-AIM1-**3**)  Enriched pathways of lnc-HIST1H2AG-6N and lnc-AIM1-335 related mRNAsENPP3 ENPP1MGAM ENPP3 ENPP1IL1B CASP5MGAM ST3GAL4 ENPP3 ENPP1IL1BMGAMSLC11A1CRY1HIST1H4AST3GAL4KCNJ2CADM1KCNE3
Genes (9): CADM1, CRY1, H4C1, IL1B, KCNE3, KCNJ2, MGAM, SLC11A1, ST3GAL4

Column: 12920_2021_994_MOESM2_ESM.docx-0-GeneSymbol
Caption: present study, we compared the gene expression profile displayed by PBMCs from patients with T**2**  Additional file 2. Differentially expressed mRNAs in patients with T2DM compared with healthy controls
Genes (25): BEST1, BPHL, CADM1, CASP5, CCNJL, CRY1, DSEL, ECE1, ENPP1, ENPP3, H4C1, IL1B, KCNE3, KCNJ2, LINGO2, MEPE, MGAM, MS4A14, MXRA7, NR6A1, SIRPB2, SLC11A1, ST3GAL4, SULT1B1, TMEM88
